Gene lists read by software from the paper's tables and supplementary files (Rummagene). Names were converted to human gene symbols, whatever the organism studied; row order is not kept.

Genes (93): ABCC4 ABTB3 ACSL5 ATP13A2 AUH B4GALNT3 BIN1 C13orf42 C1QTNF6 CASS4 CBX7 CCDC102B CHFR CHGA CHST11 COL1A1 COMMD1 CORO1B CR1 CRADD CREBBP DCTN1 DGKZ DIPK1A DUSP16 EDARADD FAM219B FAM78A FBLN7 FHL2 FLT1 FOXP1 FRMD3 FRMD4B FXR1 GFRA3 HM13 IFI35 IFT140 IL21R IMMP2L KCNQ1 LHFPL4 LIMCH1 LPCAT1 LYL1 MAN1C1 MAP3K8 MEAF6 NOSTRIN NRM NSMAF NXPE3 OSBPL3 PAK6 PDCD1LG2 PECAM1 PHF19 PHLPP1 PLAAT4 PLCE1 PLEC PPP2R5C RAP1GAP2 RPA2 RUVBL2 SIGIRR SIL1 SKI SLC12A5 SLC4A8 SLC50A1 SLC8B1 SSH3 STING1 SUSD3 SYNGR3 TBC1D10A TCIRG1 TESC THSD4 TIAM1 TMEM272 TRAPPC3 TRIM2 TRPV4 TTC28 TTF1 VGLL4 WBP2 ZNF423 ZNF487 ZYG11A
Column: pone.0356501.s011.xlsx-Sheet1-Unnamed_5

Genes (119): ABCC4 ABHD4 ABTB3 ACSL5 ATP13A2 AUH B4GALNT3 BIN1 BRME1 C13orf42 C1QTNF6 C2orf15 CALHM2 CASS4 CBX7 CCDC102B CD248 CHFR CHGA CHST11 CISD3 CNKSR3 COL1A1 COMMD1 CORO1B CR1 CRADD CREBBP DCTN1 DGKZ DHRS13 DIPK1A DNAI7 DUSP16 E2F8 EDARADD ELOVL2 ENO2 FAM219B FAM78A FBLN7 FBXL14 FBXL22 FHL2 FLT1 FOXP1 FRMD3 FRMD4B FXR1 FXR2 G2E3 GFRA3 GPR158 HM13 IFI35 IFT122 IFT140 IL21R IL6R IMMP2L KCNQ1 LHFPL4 LIMCH1 LMO7 LPCAT1 LYL1 MAN1C1 MAP3K8 MBP MEAF6 MMP24 NOSTRIN NRM NSMAF NXPE3 OSBPL3 PAK6 PANO1 PDCD1LG2 PECAM1 PHF19 PHLPP1 PIPOX PLAAT4 PLCE1 PLEC PPP2R5C PRORP RAB19 RAP1GAP2 RPA2 RUVBL2 SIGIRR SIL1 SKI SLC12A5 SLC4A8 SLC50A1 SLC8B1 SSH3 STING1 SUSD3 SYNGR3 TBC1D10A TCIRG1 TESC THSD4 TIAM1 TMEM272 TRAPPC3 TRIM2 TRPV4 TTC28 TTF1 VGLL4 WBP2 ZNF423 ZNF487 ZYG11A
Column: pone.0356501.s011.xlsx-Sheet1-Unnamed_6

Genes (739): ABCB10 ABHD4 ABHD8 ACADM ACAP1 ACAT1 ACCS ACOT1 ACOT13 ACSS1 ACTA1 ACTN3 ACTR8 ACTRT3 ADCY2 ADSS2 AGMAT AGRN AHI1 AHSP AK9 AKAP3 AKIP1 ALDH5A1 ALG10B ALG8 ALPL AMBP AMDHD1 AMIGO1 ANAPC13 ANGPTL2 ANK1 ANKRD36 ANTKMT AP3M2 APH1A APIP APOBEC3H APOM APPL2 ARF3 ARHGAP28 ARHGAP32 ARHGEF18 ARHGEF35 ARL16 ARL17B ARNT2 ARV1 AS3MT ASPG ATAD3C ATG10 ATG14 ATG16L1 ATIC ATP1B1 ATP23 ATP5IF1 ATP6V0E2 ATP6V1G2 B3GALNT2 BAK1 BATF3 BBS2 BEND6 BICD2 BIN1 BIVM BMP8A BNIP2 BORCS5 BRCA1 BST2 BTBD6 BTN2A2 BTN3A2 C12orf60 C15orf40 C17orf100 C1orf216 C1orf50 C20orf96 C6orf163 C9orf43 CABIN1 CABLES2 CABYR CASP9 CATSPER4 CBLN3 CBY1 CCDC15 CCDC163 CCDC169 CCDC169-SOHLH2 CCDC192 CCDC32 CCDC51 CCDC57 CCDC74B CCK CCL25 CCSAP CD2AP CD52 CD59 CDA CDC7 CDH7 CDIP1 CDK10 CDPF1 CELSR2 CENPU CEP170B CEP72 CERK CFAP251 CFAP410 CFAP95 CFD CFHR3 CGREF1 CHMP1A CHRNB1 CHST13 CIAO3 CIB1 CIMAP3 CLC CLCNKA CLN8 CNOT9 COLEC11 COQ5 COX11 CPLANE2 CPNE1 CPS1 CPSF1 CPT1C CRCP CREG1 CRLF3 CRYBB1 CRYZ CSTB CTSF CXCL11 CYP2D6 CYP4V2 D2HGDH DAPK2 DAW1 DBX2 DCHS1 DDIAS DDTL DDX51 DDX55 DECR2 DEF8 DEGS1 DHRS4 DHRS7 DIP2B DIRAS1 DISP3 DKKL1 DLL3 DNA2 DNAH11 DNAJB4 DNAJC15 DNALI1 DOC2A DPH3 DPYSL4 DRAM2 DRC8 DUSP16 DUT DYDC2 DYNC1I2 DYNC2I1 DZIP1L EAF2 EEF1AKMT2 EEF1AKMT3 EFCAB13 EIF2AK1 EIF2B2 EIF3B EIF3C ELF2 ELP5 EMC9 EML3 EPB41L2 EPHX2 ERAP1 ERCC2 ERCC8 ERG ESPNL F11 FABP5 FAH FAHD1 FAM20B FAM227A FAM229B FAM240C FAM3B FAM47E FANCA FAT3 FBL FBLL1 FCGBP FES FGD6 FHAD1 FHIP1A FHL3 FIBP FLVCR1 FOXRED1 FRRS1L FSTL4 FTSJ3 FUCA1 FUT2 GAA GAB2 GARIN1B GATM GCC2 GCNT2 GCSH GDPD3 GEMIN2 GFM1 GGT1 GH2 GINS3 GJA4 GJB5 GLT8D2 GNAQ GNMT GOT2 GPATCH1 GPR108 GPR137B GPR180 GPR37 GPX7 GRAMD4 GRPEL1 GSAP GSDMD GSS GSTM3 GSTM4 GSTO1 GSTO2 GSTT2B GTPBP10 GULP1 HAUS4 HEATR6 HES4 HEY2 HIBADH HLA-A HLA-B HLA-C HLA-DMA HLA-DOB HLA-DPA1 HLA-DPB1 HLA-DQB1 HLA-DRA HLA-DRB1 HLA-DRB5 HLA-F HLA-G HMBS HMOX2 HSBP1L1 HSD17B12 HSDL2 HSF2BP HTR7 IAH1 IFIT1 IFIT5 IFITM2 IFITM3 IFNAR1 IFT122 IFT172 IFT54 IFT88 IGHMBP2 IL1RAP IMMT IMPA1 INPP5E INSC IQCB1 IRAK1BP1 IRF7 ISCA1 ITGB4 ITPA JOSD1 KANSL1 KANSL2 KAT8 KATNAL2 KCP KDR KHNYN KIAA0319 KIF16B KIF25 KIF27 KLF11 KLHDC7A KLHL29 KLK5 KLKB1 KLRG1 KNOP1 KRR1 L2HGDH LANCL2 LBHD1 LBP LDAF1 LDHC LENG9 LGALS14 LGI2 LIAT1 LINS1 LIPT1 LIPT2 LLPH LNP1 LONP1 LRPAP1 LRRC23 LRRC34 LRRC37A2 LRRTM1 LRWD1 LXN LY75 LYRM4 MANBAL MAP3K8 MAPDA MAPK3 MAPK9 MASTL MATN2 MATN3 MBD4 MCM3AP MDH2 MEAK7 MED28 MEIOB METTL18 METTL27 MFSD6 MGMT MGRN1 MICA MLPH MMEL1 MORN4 MPI MRI1 MRPL10 MRPL14 MRPL21 MRPL30 MRPL36 MRPS9 MSH3 MSLN MTHFS MTNAP1 MTRR MUC4 MXRA7 MYH2 MYO5C N4BP3 NAAA NAPRT NARF NDFIP1 NDUFAF1 NDUFAF8 NDUFS5 NECAB1 NELFCD NEMP2 NFRKB NHSL1 NIPSNAP2 NIT2 NMB NMD3 NME6 NME7 NMNAT3 NMRAL1 NMRK1 NMT1 NPHP4 NPIPB2 NSA2 NSF NSUN4 NT5C3B NTS NUCB1 NUDT13 NUDT14 NUDT2 NUP160 NUP42 OAS3 OGFOD3 OR52N2 OTUD7A P2RX1 PAQR5 PARP4 PCCB PCDHA10 PCDHA4 PCDHB8 PCSK9 PCYOX1L PDE2A PDHB PDHX PEAR1 PEX6 PGAP3 PGAP6 PGD PGM2 PHC2 PHPT1 PIGF PIGV PIGX PIK3R1 PILRA PILRB PIM3 PISD PITRM1 PIWIL2 PLA2G2A PLA2G4C PLCB4 PLEC PLEKHA7 PLEKHM1 PLEKHN1 PMM1 PNMA8A POC5 POLR1H POLR3H POMZP3 PON1 POTEF PPAT PPHLN1 PPIF PPIL3 PPIP5K2 PPP1R14A PPP2R2B PPP2R3C PRH1 PRKCQ PRKG2 PRLR PRMT7 PROB1 PROCR PROSER2 PRPH2 PRRG2 PRSS3 PSMA4 PSMC3IP PSMG1 PSORS1C2 PTER PTGR1 PTGR2 PXK PYROXD2 QDPR QSOX1 QSOX2 RAB17 RAB33B RAB4A RAB6A RAD21L1 RAD51C RAF1 RAPGEF5 RARS1 RASA4B RBFA RCAN3 REEP3 RFX8 RGPD4 RGPD8 RGS14 RIBC2 RILPL2 RIOX2 RIPK4 RLN1 RMI2 RMND1 RNASEL RNF166 RNF39 RNF5 ROR2 RPL12 RPL13 RPL14 RPL7L1 RPL9 RPLP2 RPS23 RPS6KB2 RPSA RRAS2 RRN3 RRP7A RUSF1 RWDD2B RWDD3 S100A14 SAR1A SCO1 SDSL SERPINF1 SETD9 SETDB2 SFMBT2 SFXN2 SH3BGRL3 SH3YL1 SHISA4 SHROOM3 SIK2 SIRAL2 SLC18B1 SLC1A5 SLC1A6 SLC20A2 SLC25A24 SLC25A38 SLC25A41 SLC2A8 SLC35A1 SLC35B4 SLC36A1 SLC41A2 SLC49A3 SLC5A2 SLC66A2 SLC9A8 SLFN12 SLFN13 SMC2 SMIM19 SMU1 SMUG1 SMYD4 SNRPC SNX1 SNX32 SOHLH2 SPATA20 SPATA24 SPSB2 SPX SRA1 SRD5A3 SREK1IP1 SRP54 SRR ST14 STAT3 STMP1 STOX1 STXBP2 SUMF1 SUMF2 SURF1 SUSD1 SUSD2 SYCE1L SYCP2L SYNPO2 SYT13 SYT3 TAF1C TAP2 TAPBP TAS2R20 TAS2R31 TAS2R43 TBC1D2B TBKBP1 TBL3 TCTN2 TDG TDP2 TDRD5 TEC TEKT5 TEX261 TFB1M TGDS TGFA THNSL2 TIMM10 TLCD3A TMBIM1 TMBIM4 TMEM129 TMEM170A TMEM18 TMEM220 TMEM230 TMEM64 TMEM80 TOGARAM2 TOR1AIP1 TP53I13 TP73 TRAPPC2B TRAPPC4 TRIM37 TRIM47 TRIM66 TRIM9 TRIOBP TRIP4 TRMT61B TRPM7 TSPAN10 TSTD1 TTC13 TTC3 TTC38 TTC9 TTLL10 TTLL4 TTLL6 TTLL7 TYW3 UAP1L1 UFSP1 UGDH UHMK1 UPF3A UPK3B UQCC2 USP40 VASH2 VN1R1 VPS28 VSTM5 VWA5B1 VWDE WARS2 WASL WDR18 WDR46 WDR6 WDR86 WFIKKN1 WFS1 WHRN XAB2 XPC XRRA1 YBEY YEATS4 YIF1B YTHDC2 YWHAB ZDHHC8 ZFAND2A ZFP57 ZFPM1 ZMYND12 ZNF155 ZNF266 ZNF324B ZNF34 ZNF419 ZNF429 ZNF547 ZNF554 ZNF584 ZNF593 ZNF605 ZNF713 ZNF718 ZNF738 ZNF76 ZNG1A ZSCAN23
Column: pone.0356501.s016.xlsx-Sheet1-Unnamed_5

Genes (739): ABCB10 ABHD4 ABHD8 ACADM ACAP1 ACAT1 ACCS ACOT1 ACOT13 ACSS1 ACTA1 ACTN3 ACTR8 ACTRT3 ADCY2 ADSS2 AGMAT AGRN AHI1 AHSP AK9 AKAP3 AKIP1 ALDH5A1 ALG10B ALG8 ALPL AMBP AMDHD1 AMIGO1 ANAPC13 ANGPTL2 ANK1 ANKRD36 ANTKMT AP3M2 APH1A APIP APOBEC3H APOM APPL2 ARF3 ARHGAP28 ARHGAP32 ARHGEF18 ARHGEF35 ARL16 ARL17B ARNT2 ARV1 AS3MT ASPG ATAD3C ATG10 ATG14 ATG16L1 ATIC ATP1B1 ATP23 ATP5IF1 ATP6V0E2 ATP6V1G2 B3GALNT2 BAK1 BATF3 BBS2 BEND6 BICD2 BIN1 BIVM BMP8A BNIP2 BORCS5 BRCA1 BST2 BTBD6 BTN2A2 BTN3A2 C12orf60 C15orf40 C17orf100 C1orf216 C1orf50 C20orf96 C6orf163 C9orf43 CABIN1 CABLES2 CABYR CASP9 CATSPER4 CBLN3 CBY1 CCDC15 CCDC163 CCDC169 CCDC169-SOHLH2 CCDC192 CCDC32 CCDC51 CCDC57 CCDC74B CCK CCL25 CCSAP CD2AP CD52 CD59 CDA CDC7 CDH7 CDIP1 CDK10 CDPF1 CELSR2 CENPU CEP170B CEP72 CERK CFAP251 CFAP410 CFAP95 CFD CFHR3 CGREF1 CHMP1A CHRNB1 CHST13 CIAO3 CIB1 CIMAP3 CLC CLCNKA CLN8 CNOT9 COLEC11 COQ5 COX11 CPLANE2 CPNE1 CPS1 CPSF1 CPT1C CRCP CREG1 CRLF3 CRYBB1 CRYZ CSTB CTSF CXCL11 CYP2D6 CYP4V2 D2HGDH DAPK2 DAW1 DBX2 DCHS1 DDIAS DDTL DDX51 DDX55 DECR2 DEF8 DEGS1 DHRS4 DHRS7 DIP2B DIRAS1 DISP3 DKKL1 DLL3 DNA2 DNAH11 DNAJB4 DNAJC15 DNALI1 DOC2A DPH3 DPYSL4 DRAM2 DRC8 DUSP16 DUT DYDC2 DYNC1I2 DYNC2I1 DZIP1L EAF2 EEF1AKMT2 EEF1AKMT3 EFCAB13 EIF2AK1 EIF2B2 EIF3B EIF3C ELF2 ELP5 EMC9 EML3 EPB41L2 EPHX2 ERAP1 ERCC2 ERCC8 ERG ESPNL F11 FABP5 FAH FAHD1 FAM20B FAM227A FAM229B FAM3B FAM47E FANCA FAT3 FBL FBLL1 FCGBP FES FGD6 FHAD1 FHIP1A FHL3 FIBP FLVCR1 FOXRED1 FRRS1L FSTL4 FTSJ3 FUCA1 FUT2 GAA GAB2 GARIN1B GATM GCC2 GCNT2 GCSH GDPD3 GEMIN2 GFM1 GGT1 GH2 GINS3 GJA4 GJB5 GLT8D2 GNAQ GNMT GOT2 GPATCH1 GPR108 GPR137B GPR180 GPR37 GPX7 GRAMD4 GRPEL1 GSAP GSDMD GSS GSTM3 GSTM4 GSTO1 GSTO2 GSTT2B GTPBP10 GULP1 HAUS4 HEATR6 HES4 HEY2 HIBADH HLA-A HLA-B HLA-C HLA-DMA HLA-DOB HLA-DPA1 HLA-DPB1 HLA-DQB1 HLA-DRA HLA-DRB1 HLA-DRB5 HLA-F HLA-G HMBS HMOX2 HSBP1L1 HSD17B12 HSDL2 HSF2BP HTR7 IAH1 IFIT1 IFIT5 IFITM2 IFITM3 IFNAR1 IFT122 IFT172 IFT54 IFT88 IGHMBP2 IL1RAP IMMT IMPA1 INPP5E INSC IQCB1 IRAK1BP1 IRF7 ISCA1 ITGB4 ITPA JOSD1 KANSL1 KANSL2 KAT8 KATNAL2 KCP KDR KHNYN KIAA0319 KIF16B KIF25 KIF27 KLF11 KLHDC7A KLHL29 KLK5 KLKB1 KLRG1 KNOP1 KRR1 L2HGDH LANCL2 LBHD1 LBP LDAF1 LDHC LENG9 LGALS14 LGI2 LIAT1 LINS1 LIPT1 LIPT2 LLPH LNP1 LONP1 LRPAP1 LRRC23 LRRC34 LRRC37A2 LRRTM1 LRWD1 LXN LY75 LYRM4 MANBAL MAP3K8 MAPDA MAPK3 MAPK9 MASTL MATN2 MATN3 MBD4 MCM3AP MDH2 MEAK7 MED28 MEIOB METTL18 METTL27 MFSD6 MGMT MGRN1 MICA MLPH MMEL1 MORN4 MPI MRI1 MRPL10 MRPL14 MRPL21 MRPL30 MRPL36 MRPS9 MSH3 MSLN MTHFS MTNAP1 MTRR MUC4 MXRA7 MYH2 MYO5C N4BP3 NAAA NAPRT NARF NDFIP1 NDUFAF1 NDUFAF8 NDUFS5 NECAB1 NELFCD NEMP2 NFRKB NHSL1 NIPSNAP2 NIT2 NMB NMD3 NME6 NME7 NMNAT3 NMRAL1 NMRK1 NMT1 NPHP4 NPIPB2 NSA2 NSF NSUN4 NT5C3B NTS NUCB1 NUDT13 NUDT14 NUDT2 NUP160 NUP42 OAS3 OGFOD3 OR52N2 OTUD7A P2RX1 PAQR5 PARP4 PCCB PCDHA10 PCDHA4 PCDHB8 PCSK9 PCYOX1L PDE2A PDHB PDHX PEAR1 PEX6 PGAP3 PGAP6 PGD PGM2 PHC2 PHPT1 PIGF PIGV PIGX PIK3R1 PILRA PILRB PIM3 PISD PITRM1 PIWIL2 PLA2G2A PLA2G4C PLCB4 PLEC PLEKHA7 PLEKHM1 PLEKHN1 PMM1 PNMA8A POC1B POC5 POLR1H POLR3H POMZP3 PON1 POTEF PPAT PPHLN1 PPIF PPIL3 PPIP5K2 PPP1R14A PPP2R2B PPP2R3C PRH1 PRKCQ PRKG2 PRLR PRMT7 PROB1 PROCR PROSER2 PRPH2 PRRG2 PRSS3 PSMA4 PSMC3IP PSMG1 PSORS1C2 PTER PTGR1 PTGR2 PXK PYROXD2 QDPR QSOX1 QSOX2 RAB17 RAB33B RAB4A RAB6A RAD21L1 RAD51C RAF1 RAPGEF5 RARS1 RASA4B RBFA RCAN3 REEP3 RFX8 RGPD4 RGPD8 RGS14 RIBC2 RILPL2 RIOX2 RIPK4 RLN1 RMI2 RMND1 RNASEL RNF166 RNF39 RNF5 ROR2 RPL12 RPL13 RPL14 RPL7L1 RPL9 RPLP2 RPS23 RPS6KB2 RPSA RRAS2 RRN3 RRP7A RUSF1 RWDD2B RWDD3 S100A14 SAR1A SCO1 SDSL SERPINF1 SETD9 SETDB2 SFMBT2 SFXN2 SH3BGRL3 SH3YL1 SHISA4 SHROOM3 SIK2 SIRAL2 SLC18B1 SLC1A5 SLC1A6 SLC20A2 SLC25A24 SLC25A38 SLC25A41 SLC2A8 SLC35A1 SLC35B4 SLC36A1 SLC41A2 SLC49A3 SLC5A2 SLC66A2 SLC9A8 SLFN12 SLFN13 SMC2 SMIM19 SMU1 SMUG1 SMYD4 SNRPC SNX1 SNX32 SOHLH2 SPATA20 SPATA24 SPSB2 SPX SRA1 SRD5A3 SREK1IP1 SRP54 SRR ST14 STAT3 STMP1 STOX1 STXBP2 SUMF1 SUMF2 SURF1 SUSD1 SUSD2 SYCE1L SYCP2L SYNPO2 SYT13 SYT3 TAF1C TAP2 TAPBP TAS2R20 TAS2R31 TAS2R43 TBC1D2B TBKBP1 TBL3 TCTN2 TDG TDP2 TDRD5 TEC TEKT5 TEX261 TFB1M TGDS TGFA THNSL2 TIMM10 TLCD3A TMBIM1 TMBIM4 TMEM129 TMEM170A TMEM18 TMEM220 TMEM230 TMEM64 TMEM80 TOGARAM2 TOR1AIP1 TP53I13 TP73 TRAPPC2B TRAPPC4 TRIM37 TRIM47 TRIM66 TRIM9 TRIOBP TRIP4 TRMT61B TRPM7 TSPAN10 TSTD1 TTC13 TTC3 TTC38 TTC9 TTLL10 TTLL4 TTLL6 TTLL7 TYW3 UAP1L1 UFSP1 UGDH UHMK1 UPF3A UPK3B UQCC2 USP40 VASH2 VN1R1 VPS28 VSTM5 VWA5B1 VWDE WARS2 WASL WDR18 WDR46 WDR6 WDR86 WFIKKN1 WFS1 WHRN XAB2 XPC XRRA1 YBEY YEATS4 YIF1B YTHDC2 YWHAB ZDHHC8 ZFAND2A ZFP57 ZFPM1 ZMYND12 ZNF155 ZNF266 ZNF324B ZNF34 ZNF419 ZNF429 ZNF547 ZNF554 ZNF584 ZNF593 ZNF605 ZNF713 ZNF718 ZNF738 ZNF76 ZNG1A ZSCAN23
Column: pone.0356501.s016.xlsx-Sheet1-Unnamed_9

Paper: PMC13552744
